Gene lists read by software from the paper's tables and supplementary files (Rummagene). Names were converted to human gene symbols, whatever the organism studied; row order is not kept.

Genes (38): ANXA2, ASCC2, ASCC3, CBX3, CBX5, CDK4, CEBPZ, CHD4, CORO2A, CSNK2A1, CTBP2, CTNNB1, DDX20, DRAP1, GTF3C1, GTF3C5, H1-0, HDAC1, HDAC2, HLTF, HNRNPAB, MED4, MMS19, NONO, PARP1, PDLIM1, PRKDC, RBBP4, RBBP7, RBM14, RIOX2, SFPQ, TLE7, TP53, TRIM28, TRIP4, USF1, XRCC6
Column: 41467_2024_52600_MOESM4_ESM.xlsx-Supplementary_Data_4-Unnamed_1

Paper: PMC11436898
